Paper: PMC7210975
Source: Rummagene, which extracts columns of genes from supplementary tables. Genes are given as human symbols even where the study used another organism, and not in the table's order.

Column: 41467_2020_16164_MOESM7_ESM.xlsx-Hits-Supplementary_Data_4_List_of_genes_specific_to_tL_B_mLN_mBrain_and_metastasis_samples_p-value_two-sided_Student_s_t-test
Caption: tumor cells in early- versus advanced-stage primary, or primary versus metastasis samples (Supplementary Fig. **4**)  Supplementary Data 4
Genes (57): TNNT1, CCND1, S100P, NUPR1, YWHAZ, PDXK, ASS1, RPSA, RPL30, MTDH, RPS20, FBXO2, EEF1D, ADRM1, RPL7, KRT19, PABPC1, LY6D, MMP7, TXN, RPL13A, RPLP1, RPL15, KRT7, METRN, EEF1B2, RPL4, HSPB1, C3, HSBP1L1, ARPC1A, MT1E, RPL13, RPL14, RPLP0, SPATS2L, AP3S1, MRPS6, CXCL14, SLC25A6, NAPRT, COXFA4L3, TNFRSF12A, PTMA, S100A14, TNNC2, BIRC3, ZNF706, RPL32, RPL6, CSTB, RPL24, PDLIM2, ANXA1, RPS3A, CCL20, SACK1A

Column: 41467_2020_16164_MOESM7_ESM.xlsx-Hits-Unnamed_1
Caption: tumor cells in early- versus advanced-stage primary, or primary versus metastasis samples (Supplementary Fig. **4**)  Supplementary Data 4
Genes (32): LTF, SPINK5, CAVIN3, OSTC, ANXA5, NNMT, AQP5, TMEM165, ENO1, PLP2, PTGES3, HOXB2, EIF4EBP1, CCT2, TMSB10, MUC5B, TGM2, CTSE, SCGB3A1, PHLDA1, HP, HSPH1, VIM, CPD, CHI3L1, PPP1R14B, MIF, IFI16, CAPN13, TMEM45A, GPX3, CFL1

Column: 41467_2020_16164_MOESM7_ESM.xlsx-Hits-Unnamed_2
Caption: tumor cells in early- versus advanced-stage primary, or primary versus metastasis samples (Supplementary Fig. **4**)  Supplementary Data 4
Genes (52): CALM1, AKR1C2, TMEM59, TMED9, DEFB1, AGR2, MT1X, HSPA1A, SEC61G, CCNI, PCSK1N, ERO1A, SPTSSA, NDUFS6, PSMB6, PRDX1, SSBP1, HMGB3, PSMA7, LMAN2, CHCHD2, H1-2, COPS6, KDELR2, CCT6A, TPI1, TFF3, PTMS, HSP90AA1, NQO1, FAM177A1, POLR2J, NIPSNAP2, UBB, HSP90B1, MLEC, NDUFB9, HSP90AB1, LPCAT1, UBC, PPIB, IGFBP3, TMEM176B, ZNHIT1, MRPL36, NDUFB10, PRDX4, MDH2, ATP5F1C, MGST3, EGLN3, FGB

Column: 41467_2020_16164_MOESM7_ESM.xlsx-Hits-Unnamed_3
Caption: tumor cells in early- versus advanced-stage primary, or primary versus metastasis samples (Supplementary Fig. **4**)  Supplementary Data 4
Genes (7): S100A9, HPGD, PKM, PRELID1, PDIA6, PGK1, TMEM176A

Column: 41467_2020_16164_MOESM7_ESM.xlsx-Hits-Unnamed_5
Caption: tumor cells in early- versus advanced-stage primary, or primary versus metastasis samples (Supplementary Fig. **4**)  Supplementary Data 4
Genes (59): TMEM59, RPL36AL, HLA-DRB1, CEACAM5, HPGD, MLPH, BTG1, IER3, ARHGDIB, WSB1, ISG15, AHR, IFITM2, SELENOW, CD44, AQP5, TIMP1, NFKBIA, COA3, DAD1, NEDD8, LY6E, TMSB4X, SOD2, SFTA2, LGMN, DMKN, CST3, CD59, ZFP36L1, DUSP6, CD81, MARCKSL1, H3-3A, BTG2, FOLR1, NDUFB1, NDUFS5, DDT, OST4, TSPAN13, S100A2, GRN, MRPS21, ADGRF5, CTSC, C16orf89, LGALS3BP, IFI27L2, SRSF5, HLA-DQB1, RPL18, ANAPC11, PPP1R1B, ATP5MJ, UQCR10, PLAT, C4BPA, MAP3K13

Column: 41467_2020_16164_MOESM7_ESM.xlsx-Hits-Unnamed_6
Caption: tumor cells in early- versus advanced-stage primary, or primary versus metastasis samples (Supplementary Fig. **4**)  Supplementary Data 4
Genes (14): MUC1, CLDN3, MT-CYB, MT-ND1, GSTP1, CD9, MGST1, MET, CLDN4, CYB5A, ATP1B1, MT-ND2, CD24, ELF3

Column: 41467_2020_16164_MOESM7_ESM.xlsx-Hits-Unnamed_7
Caption: tumor cells in early- versus advanced-stage primary, or primary versus metastasis samples (Supplementary Fig. **4**)  Supplementary Data 4
Genes (59): HLA-DRB5, NAPSA, TFPI, RPS9, RPL23, RPL31, HMGN3, SLPI, NBEAL1, TPT1, RPS17, RPS13, MALL, RPS24, COXFA4L3, RPL35, RPL41, EZR, TM4SF1, EEF1A1, SLC34A2, SDC4, NCOA7, RPL23A, ATF3, CCN1, RPL36, RPS11, BCAM, RPLP2, SLC22A31, GNG5, NR4A1, RPS4Y1, RPL37A, RPL32, CXCL2, ICAM1, RPS3, RPS28, RPS18, RPL24, RPL39, CD74, RPL27, RPL28, RPL27A, RPS10, RPL34, RPS25, RPL38, CCNL1, CD47, RPL18A, RPL21, RPL35A, PTP4A1, PPP1R15A, C19orf33

Column: 41467_2020_16164_MOESM7_ESM.xlsx-Hits-Unnamed_8
Caption: tumor cells in early- versus advanced-stage primary, or primary versus metastasis samples (Supplementary Fig. **4**)  Supplementary Data 4
Genes (12): GSN, JUND, IFT57, SCGB3A2, RPS19, SFTPD, RPS6, RPL12, GPRC5A, TACSTD2, RPS12, AGR3

Column: 41467_2020_16164_MOESM8_ESM.xlsx-TumorEC_Genes-Unnamed_8
Caption: as tumor-derived ECs (EC-C1) present in tLung and mBrain samples (Fig. 3c, Supplementary Fig. **5**)  Supplementary Data 5
Genes (45): FABP5, SLPI, CCL2, HLA-E, LYVE1, EDNRB, HPGD, SCGB1A1, TFPI, BST2, S100A4, B2M, EMP2, EPAS1, HLA-C, GBP4, CCND1, ATF3, TIMP3, CTNNAL1, ANXA1, STXBP6, FCN3, IL7R, HLA-DRA, HLA-B, ADIRF, CAV2, CA4, GPX3, FABP4, HLA-DRB1, VIPR1, CAV1, CAVIN2, DNASE1L3, HLA-DPA1, HLA-DRB5, IRF1, TXNIP, TNFSF10, TMEM100, CD36, FHL1, EDN1
